Paper: PMC5840266 (part 4 of 4)
Source: Rummagene, which extracts columns of genes from supplementary tables. Genes are given as human symbols even where the study used another organism, and not in the table's order.

Column: 41598_2018_22384_MOESM13_ESM.xlsx-UBE3A_KD_significant-Unnamed_23
Caption: for UBR7, UBE3A and RNF181 and analysed their proteome by quantitative proteomics (Supplementary Data **12**)  Dataset 12
Genes (626): AAAS AACS AARS1 AASDHPPT ABCF1 ABLIM1 ABRACL ACBD3 ACOT9 ACOX1 ACP2 ACSL4 ACSS2 ACTR10 ADGRL2 AGO2 AGTPBP1 AIP AK2 AK4 AKAP12 ALDH7A1 ALDH9A1 ALMS1 ALYREF ANAPC4 ANAPC7 ANKFY1 ANKZF1 ANP32E AP1B1 AP3M1 APEH APEX1 APMAP APOBEC3B APRT ARAP3 ARHGDIA ARID1B ARL2 ARMCX2 ARPC3 ARSK ATG5 ATP2A2 ATP5ME ATP5MG ATP6V1E1 ATP6V1G1 ATXN7L3B B2M BAG4 BANF1 BASP1 BCAP31 BCAT2 BDH1 BID BKGD BLOC1S1 BPHL BPTF BRD2 BSG BTF3 BUB1 BZW1 C5orf22 CAB39 CALR CAMKV CANX CAPZA2 CARHSP1 CASP3 CASP8AP2 CCDC12 CCDC25 CCDC47 CCDC9 CCNA2 CD81 CDC23 CDK11B CDK2 CDV3 CEP43 CHAMP1 CHCHD6 CHID1 CHMP1B CHMP2B CISD2 CKAP4 CKB CLDN6 CLU CNMD CNOT12 CNOT3 CNOT8 COA7 COG3 COG4 COG8 COX5A COX7A2 CPT2 CRBN CRNKL1 CSRP2 CSTF2 CTBP1 CTNNB1 CTNNBL1 CUTC CWC27 CYB5B CYCS CYP2S1 DAG1 DAZAP1 DCAF7 DDB1 DECR1 DENR DERA DFFA DHCR24 DHCR7 DHODH DHRS11 DLST DNAAF2 DNAJB11 DNAJC21 DNAJC3 DNMT1 DOCK1 DPH1 DPP9 DSP DYNC1I2 DYNC1LI2 ECH1 EFHD2 EIF2S2 EIF3G EIF3M EIPR1 ELP2 EMD ENO2 EPB41L5 EPHX1 EPPK1 EPS15 ERO1A ETFB EWSR1 EXOSC2 EXOSC6 EZR FABP5 FADD FADS2 FANCD2 FAR1 FARSA FBL FBLIM1 FBXL18 FBXO2 FHL1 FKBP3 FLOT2 FN1 FOXRED1 FSCN1 FSTL1 FUCA2 FUS FXR2 G3BP2 G6PD GAA GABARAPL2 GAK GAMT GAP43 GATM GCHFR GET4 GFM2 GGA1 GGCT GGH GJA1 GLA GLB1 GLRX GMFB GNAI2 GNAI3 GNAQ GNL2 GNPDA1 GOLGA4 GPATCH4 GPATCH8 GPS1 GPX7 GRK2 GRWD1 GSPT2 GSS GSTK1 GSTM4 GSTO1 GTF3C5 H1-2 H3-7 H3C15 H4C1 HACL2 HAPLN3 HAT1 HAUS3 HAUS5 HDHD5 HDLBP HEATR5A HERC2 HEXB HIKESHI HK2 HLA-A HLTF HMGA2 HMGN1 HMGN5 HMOX1 HNRNPA0 HNRNPA1 HNRNPH1 HNRNPH3 HNRNPUL1 HOMER1 HP1BP3 HS1BP3 HSBP1 HSD17B7 HSPA4L HSPH1 IDH2 IDO1 IFITM3 IFT25 IGFBP2 IGSF1 IGSF8 INIP IPO11 IPO9 ITSN1 IVD KATNA1 KCTD5 KDM5C KHDRBS3 KLHL7 KNTC1 KPNA3 LACTB LAMP2 LAMTOR2 LAMTOR4 LAMTOR5 LENG8 LGALS1 LGALS3BP LGMN LIN7A LLGL1 LMAN1 LMAN2 LSM5 LTV1 LUZP1 LYN LYPLAL1 LZTFL1 MACROD1 MAD2L1 MAP1B MAP7 MAPK6 MARCKS MBTD1 MCCC2 ME1 MED17 MED27 MELK MEPCE METTL1 MEX3D MFGE8 MID1IP1 MIPEP MIS18A MKLN1 MLEC MMS19 MOB1A MON2 MPHOSPH10 MRM1 MRPL9 MRPS23 MRPS34 MRPS7 MTCH2 MTHFD2 MTPN MTX1 MTX2 MYCBP MYO18A MYO1C MYO1D N4BP3 NAA20 NAA30 NAA40 NAF1 NAGLU NAPG NAPRT NASP NCK1 NCK2 NCLN NDUFA11 NDUFA2 NDUFA8 NDUFAB1 NDUFAF3 NDUFB3 NDUFS2 NDUFS3 NDUFS4 NDUFS8 NHP2 NIBAN2 NIPSNAP1 NIPSNAP2 NIT2 NOL9 NOP10 NOP14 NSF NSMCE1 NSMCE2 NSUN6 NUCKS1 NUDCD3 NUDT2 NUSAP1 OCRL OPA1 P3H4 P4HA1 PANK4 PARD6B PAWR PCBP1 PCBP2 PCCB PCLAF PCYOX1 PDCD6 PDE12 PDIA3 PDK3 PDXK PEBP1 PEX5 PFDN2 PGAM1 PGK1 PGLS PGM1 PGM3 PGRMC2 PHAX PHF23 PIGS PIK3R4 PITPNA PLIN2 PLXNB2 PMF1 PMS1 PMVK POLA2 POLDIP2 POLR2D POLR3G PPA1 PPFIBP1 PPM1G PPME1 PPP1R7 PPP2R2A PPP4R3A PPP6C PQBP1 PRIM1 PRKAG1 PRKAR2B PRMT6 PRODH PROM1 PRP4K PRPF19 PRPF38A PRPS1 PRPS2 PRRC2C PSMA2 PSMA3 PSMB3 PSMB6 PSMD12 PSMD5 PSME2 PTGR1 PTPN1 PURB PUS3 PWWP2A QPRT QRSL1 QSER1 RABGGTA RAD1 RALY RASA1 RBM15 RBM19 RBM47 RBM8A RCC1 REPIN1 RFC5 RIC8A RMDN1 RMDN3 RNF220 RNH1 RPA3 RPAP1 RPIA RPL10A RPL12 RPL22L1 RPL27 RPL34 RPL6 RPLP1 RPN1 RPN2 RPS10 RPS12 RPS16 RPS23 RPS27A RPS27L RPS6KA3 RRM2B RSRC2 RTN3 RXRB S100A13 S100A6 SCCPDH SCFD2 SCLY SDAD1 SDE2 SDF4 SDHB SEC13 SEC61A1 SELENON SERPINB9 SERPING1 SET SETD3 SF3B5 SH3BGRL3 SLC25A10 SLC25A13 SLC38A2 SLC39A10 SLC3A2 SLC7A5 SLTM SMARCE1 SMC5 SMC6 SMG6 SMG9 SMYD3 SNAPIN SNCG SNRPB2 SNRPC SNRPD3 SNX4 SNX5 SOD1 SOD2 SRP54 SRSF10 SSB STAM STAT6 STK39 STK4 STT3B SUCLG1 SUCLG2 SUGP2 SYAP1 SYNCRIP SYPL1 TACC3 TAGLN2 TALDO1 TCF25 TCOF1 TECR TF THAP11 THOC1 THY1 TIMELESS TJAP1 TKFC TMEM43 TMEM97 TMPO TMT1A TMX1 TOLLIP TOMM40 TOMM70 TOR1A TP53RK TPMT TRAPPC1 TRAPPC4 TRAPPC6B TRIM56 TRIOBP TRIP12 TRIP13 TRIP6 TSR2 TSTD1 TTI1 TUBA1C TUBB3 TUBB8 TUBGCP3 UBA5 UBE2Q1 UBE2Z UBE3A UBE3C UBL7 UBQLN2 UBR5 UBXN1 UCHL1 UQCRH URM1 UTP14A UTP4 VAC14 VAT1L VDAC3 VPS13C VPS35 VPS39 VPS51 VPS53 WAPL WDR45B WDR54 WDR55 WRNIP1 XRCC1 XRCC5 YBX1 YES1 YLPM1 YWHAB YWHAG ZC3H11A ZC3H15 ZC3H4 ZC3H7B ZC3HAV1 ZC3HC1 ZFHX2 ZMYM4 ZNF207 ZNF326 ZNF428 ZNF451 ZRANB2 ZSWIM7

Column: 41598_2018_22384_MOESM13_ESM.xlsx-RNF181_KD_significant-Unnamed_23
Caption: for UBR7, UBE3A and RNF181 and analysed their proteome by quantitative proteomics (Supplementary Data **12**)  Dataset 12
Genes (192): ABRAXAS2 ACO2 ACTR5 ADAM12 ADSS2 ANP32B ANXA6 AP3S2 ARMCX2 ASRGL1 ATG7 ATP1A2 ATP2A2 ATP5F1C ATP5F1D BCAP31 BRK1 C8orf82 CARMIL1 CCDC134 CENPM CHCHD1 CHCHD3 CHCHD4 CHD4 CHEK1 CHML CKAP2 CMC2 COPZ1 COX4I1 CWC27 CYP51A1 DAG1 DAPK1 DERA DHX33 DMAC2L DOCK7 DR1 DSP DUS3L EBP EIF4EBP2 EIF6 EMC7 EXOSC7 FADS2 FAM32A FANCI FGF2 FMR1 FN3KRP FTH1 GINS3 GLTP GRK2 GRPEL2 GSE1 GSTM2 H3C1 HDAC7 HDGFL3 HDHD2 HINT2 HM13 HMGCS1 HMMR HNRNPK HUWE1 INTS14 IPO11 KSR1 LAMTOR2 LAMTOR3 LGALS3BP LIPA LRPAP1 LRRC40 LTN1 LYAR MAP4K3 MARCKSL1 MAT2A MDK MED24 MED29 MED9 MELK MICAL1 MIF MMS19 MOB1A MPHOSPH6 MRPL22 MRPS2 MRPS27 MRPS30 MYO18A MYO5C NAA30 NAA38 NAA50 NCOA5 NOP53 NOP56 NOVA2 NUDT16L1 NUDT21 NUP205 NUP85 OGDH P3H1 PAK1IP1 PCBD1 PCCB PDCD4 PFN2 PGLS PIAS2 PIK3C2B PIP4K2A POFUT1 POLR2K POP4 PPIL1 PPIL2 PRKDC PRSS8 PSAP PTMA R3HDM1 RAB10 RABEPK RALBP1 RAN RBBP6 RBM15B RBM7 RBPJ RNF113A RNF181 RPF2 RPL21 RPS10 RTN4 SAE1 SCAF8 SDHA SEC61A1 SEC63 SEMA3A SERF2 SHOC2 SKIC8 SLC38A2 SLIRP SNRPB2 SNRPD1 SNX18 SRSF5 SSR1 SSU72 SUDS3 SYAP1 TAOK1 TCAF1 TECR TM9SF3 TMED7 TMED8 TMEM33 TRAPPC12 TRIP11 TUBB2B UAP1 UBR4 UFM1 USP11 USP13 USP8 UTP20 VGF VPS39 WDR5 YTHDC2 ZFAND6 ZHX2 ZNF217 ZNF483 ZNF511 ZRANB2

Column: 41598_2018_22384_MOESM9_ESM.xlsx-All_proteins-Unnamed_26
Caption: to exhibit E3 ligase activity and suggested to be involved in spermiogenesis70. We identified 1**8**  Dataset 8
Genes (887): A2M AASS AATF ABCD3 ABCF1 ACACA ACIN1 ACSL3 ACTB ACTG1 ACTL6A ACTN1 ACTN4 ACTR1A ACTR2 ACTR3 ADNP AEBP1 AGTRAP AHCTF1 AKAP17A ALDH18A1 ALYREF ANKRD11 AP2A1 AP2A2 AP2B1 AP2M1 AP3B1 AP3D1 AP3S1 AP3S2 APOBEC3B AQR ARCN1 ARGLU1 ARHGEF2 ARID2 ARL6IP4 ARPC1A ARPC1B ARPC2 ARPC3 ARPC5L ASF1A ASPM ATAD3A ATAD3B ATM ATP2A2 ATP5F1A ATP5F1B ATP5F1C ATP5PO AURKAIP1 BAG2 BANF1 BAZ2A BCAS2 BCCIP BCLAF1 BICRA BLM BLMH BPTF BRD4 BRD7 BRD9 BSCL2 BUB3 BUD13 BUD31 C1QBP C1orf35 CAAP1 CACTIN CAD CAND1 CAPRIN1 CAPZA1 CAPZA2 CAPZB CBS CBX1 CBX3 CCAR1 CCAR2 CCDC12 CCDC124 CCDC86 CCNK CCNL1 CCNL2 CCT2 CCT3 CCT4 CCT6A CCT7 CD2AP CD2BP2 CDC40 CDC5L CDK1 CDK12 CDK13 CDK2AP1 CEBPZ CENPV CFAP20 CFL1 CHAF1B CHD4 CHD6 CHD7 CHERP CHTOP CIRSR CLK2 CLTA CLTC COIL COL18A1 COPA COPB1 COPB2 COPE COPG1 COPG2 CORO1B CORO1C CPSF1 CPSF2 CPSF3 CPSF4 CPSF6 CPSF7 CRNKL1 CSE1L CSNK2A2 CTCF CTNND1 CTPS1 CTR9 CTTN CWC15 CWC22 CWC25 CWC27 CWF19L2 CYP2S1 DBN1 DCTN2 DDB1 DDX1 DDX17 DDX18 DDX20 DDX21 DDX23 DDX27 DDX39B DDX41 DDX46 DDX5 DDX50 DDX52 DDX54 DEK DHCR7 DHX15 DHX30 DHX35 DHX57 DHX8 DHX9 DIS3 DKC1 DLAT DNAJA1 DNAJA2 DNAJB6 DNAJC9 DNMT3B DPPA4 DPY30 DRG1 DSP DYNC1H1 DYNC1LI1 DYNC2I1 DYNLL1 DYNLT1 DYSF EEF1B2 EEF1D EEF1G EEF2 EFTUD2 EHMT2 EIF2AK2 EIF2B4 EIF3A EIF3B EIF3F EIF3J EIF4A3 EIF4G1 EIF5B EIF6 ELOA ELOB ELOC ELOF1 EMG1 ENO1 ENY2 EPPK1 EPRS1 ERH ERLIN2 ESRP1 EXOC1 EXOC4 EXOC5 EXOSC4 FASN FAU FBL FGF2 FGFBP3 FIP1L1 FLII FLNA FLOT1 FLOT2 FTSJ3 FUS FYTTD1 GAK GAPDH GAR1 GART GATAD2A GATAD2B GCN1 GEMIN2 GEMIN7 GLRX3 GLYR1 GNL2 GNL3 GOLPH3 GPATCH1 GPATCH4 GPATCH8 GRSF1 GSN GTF2E2 GTPBP4 H1-0 H1-1 H1-10 H1-2 H1-3 H1-4 H1-5 H3-7 H3C1 H4C1 HCFC1 HDAC1 HDAC2 HEATR1 HIGD1A HIP1 HMGA1 HMGN4 HMGXB4 HNRNPA0 HNRNPA2B1 HNRNPA3 HNRNPAB HNRNPC HNRNPD HNRNPDL HNRNPF HNRNPH1 HNRNPH2 HNRNPH3 HNRNPK HNRNPL HNRNPM HNRNPU HNRNPUL1 HP1BP3 HSD17B12 HSDL1 HSP90AA1 HSP90AB1 HSP90B1 HSPA1A HSPA4 HSPA5 HSPA8 HSPA9 HSPB1 HSPD1 HSPH1 HUWE1 IARS1 IGF2BP1 IGF2BP2 IGF2BP3 IK ILF2 ILF3 INCENP INO80B IPO11 IPO4 IPO5 IQGAP1 ISY1 ITIH2 JUP KARS1 KCMF1 KDM5A KHDRBS1 KIDINS220 KLHDC4 KNOP1 KPNA2 KPNA4 KPNB1 KRT18 KRT2 L1TD1 LAMA1 LAMB1 LAMC1 LARP1 LARS1 LBR LEO1 LIN28A LMNB1 LMNB2 LRRFIP2 LSM2 LSM3 LSM4 LSM5 LSM6 LSM7 LTN1 LTV1 LUC7L LUC7L2 LUC7L3 LYAR MACROH2A1 MAGED2 MAGOHB MAP1A MAP1B MAP7 MAP7D1 MATR3 MBD3 MCM3 MCM6 MCM7 MDN1 MED1 MED10 MED14 MED15 MED17 MED18 MED19 MED20 MED21 MED22 MED24 MED26 MED4 MED6 MED7 MED8 MEST MFAP1 MKI67 MLEC MLLT11 MMS19 MPHOSPH10 MPHOSPH8 MRPS35 MRPS5 MSH2 MSH6 MTA1 MTA2 MTA3 MTDH MTREX MYBBP1A MYEF2 MYH10 MYH14 MYH9 MYL6 MYL6B MYO18A MYO1B MYO1C MYO1D MYO5A MYO5B MYO5C MYO6 NAA38 NAA40 NACA NAF1 NAP1L1 NASP NAT10 NCBP1 NCBP2 NCBP3 NCLN NDUFA13 NES NHP2 NIFK NKAP NKAPD1 NKTR NOC2L NOC3L NOL12 NOL6 NOL9 NOLC1 NONO NOP10 NOP2 NOP53 NOP56 NOP58 NOP9 NPM1 NRDE2 NSRP1 NSUN2 NUCKS1 NUCLEOLIN NUDT21 NUMA1 NUP160 NUP188 NUP205 NUP214 NUP37 NUP43 NUP93 OGDH OTUD6B PABPC4 PABPN1 PAF1 PARP1 PAXBP1 PBRM1 PCBP1 PCID2 PCM1 PCMT1 PDCD11 PDHA1 PDHB PDIA3 PDIA6 PDS5A PDS5B PELP1 PGAM5 PHB1 PHB2 PHF10 PHF2 PHF5A PHGDH PHRF1 PIGU PLEC PLRG1 PMEL PNISR PNN POLR1C POLR1F POLR1G POLR2A POLR2C POLR2E POLR2H PON1 PPIA PPIE PPIG PPIH PPIL4 PPP1R9A PPP2R1A PQBP1 PRAM1 PRDX1 PRKDC PRKRA PRMT1 PRMT5 PRP4K PRPF19 PRPF3 PRPF31 PRPF38A PRPF38B PRPF4 PRPF40A PRPF40B PRPF6 PRPF8 PRRC2A PRRC2C PSIP1 PSMA1 PSMA5 PSMB6 PSMC4 PSMD12 PSMD2 PSMD3 PTBP1 PTBP2 PTDSS1 PUF60 PWP1 PYM1 RABL6 RACK1 RAD50 RAI14 RALY RAN RARS1 RBBP4 RBBP6 RBBP7 RBM14 RBM17 RBM22 RBM25 RBM28 RBM34 RBM39 RBM8A RBMX RBMX2 RBMXL1 RCC2 REPS1 RIF1 RIOK1 RNPS1 RO60 RP9 RPL10 RPL10A RPL11 RPL12 RPL13 RPL13A RPL14 RPL15 RPL17 RPL18 RPL18A RPL19 RPL21 RPL22 RPL22L1 RPL23 RPL23A RPL24 RPL26L1 RPL27 RPL27A RPL28 RPL29 RPL3 RPL30 RPL31 RPL32 RPL34 RPL35 RPL35A RPL36 RPL36A RPL36AL RPL37A RPL38 RPL4 RPL5 RPL6 RPL7 RPL7A RPL8 RPL9 RPLP1 RPLP2 RPN1 RPN2 RPS10 RPS11 RPS12 RPS13 RPS14 RPS15 RPS15A RPS16 RPS18 RPS19 RPS2 RPS20 RPS23 RPS24 RPS25 RPS27A RPS29 RPS3 RPS3A RPS4X RPS5 RPS6 RPS7 RPS8 RPS9 RRP12 RRP1B RRS1 RSBN1L RSL1D1 RSRC1 RSRC2 RTCB RTRAF S100A6 SACK1D SAE1 SAFB SALL2 SALL4 SAP18 SAP30BP SART1 SCAF1 SCAF8 SENP3 SERBP1 SERPINH1 SF1 SF3A1 SF3A2 SF3A3 SF3B1 SF3B2 SF3B3 SF3B4 SF3B5 SF3B6 SFPQ SFSWAP SLC16A1 SLC25A1 SLC25A10 SLC25A11 SLC25A13 SLC25A22 SLC25A3 SLC25A5 SLC25A6 SLC2A1 SLC4A7 SLTM SLU7 SMARCA4 SMARCA5 SMARCAD1 SMARCB1 SMARCC1 SMARCC2 SMARCD1 SMARCD2 SMARCE1 SMC1A SMN1 SMNDC1 SMPD4 SMU1 SNRNP200 SNRNP27 SNRNP40 SNRNP70 SNRPA SNRPA1 SNRPB2 SNRPC SNRPD1 SNRPD2 SNRPD3 SNRPE SNRPF SNU13 SNW1 SON SPOUT1 SPTAN1 SPTBN1 SRD5A3 SREK1 SRP14 SRP68 SRP72 SRPK1 SRPK2 SRRM1 SRRM2 SRSF1 SRSF10 SRSF11 SRSF4 SRSF6 SRSF7 SRSF9 SSB SSRP1 STAU1 STAU2 STEEP1 STK25 STRBP SUB1 SUGP2 SUMO1 SUPT16H SURF4 SURF6 SYF2 SYNCRIP TAF10 TAF12 TAF15 TAF2 TAF3 TAF4 TAF5 TAF6 TAF8 TAF9 TAF9B TARDBP TBC1D10B TCOF1 TCP1 TECR TEX10 TFIP11 THOC1 THOC2 THOC3 THOC5 THOC6 THOC7 THRAP3 TJP1 TJP2 TMA16 TMEM33 TMOD3 TMPO TNPO1 TNPO3 TOP1 TOP2A TPM1 TPM3 TPM4 TPR TRA2A TRA2B TRIM28 TRIM56 TRIM71 TRIOBP TRIP12 TTN TUBA1B TUBA1C TUBA4A TUBB TUBB2B TUBB3 TUBB8 TUBGCP2 TUFM U2AF2 U2SURP UACA UBA2 UBL5 UBR4 UBR5 UBR7 UPF1 UPF3B UQCRC2 USP10 USP39 USP42 USP5 USP7 USP9X UTP20 UTP3 VARS1 VCP VGF VIM VIRMA VRTN WBP11 WDHD1 WDR33 WDR36 WDR70 WDR75 WDR77 WDR82 WDR83 WIZ WRAP53 WTAP XAB2 XPO1 XPO7 XPOT XRCC5 XRCC6 XRN2 YBX1 YBX3 YLPM1 YTHDC1 YWHAE YWHAQ ZC3H13 ZC3H14 ZC3H18 ZC3H4 ZC3H6 ZCCHC17 ZCCHC3 ZCCHC8 ZFR ZNF219 ZNF281 ZNF326 ZNF48 ZNF483 ZNF512 ZNF93 ZRANB2 ZSCAN10 ZW10

Column: 41598_2018_22384_MOESM9_ESM.xlsx-Significant_UBR7_interactome-Unnamed_26
Caption: to exhibit E3 ligase activity and suggested to be involved in spermiogenesis70. We identified 1**8**  Dataset 8
Genes (15): A2M DLAT DPPA4 DYNLL1 EIF3J ITIH2 L1TD1 NUP43 PCM1 PDHA1 PDHB SLC4A7 TMPO UBR7 ZSCAN10

Column: 41598_2018_22384_MOESM2_ESM.xlsx-List_of_identified_E3s-Gene_names
Caption: we analysed available proteomics data comparing hESCs with their differentiated neuronal counterparts9 (Supplementary Data **1**)  Dataset 1
Genes (98): ANKFY1 ARIH1 ARIH2 ATRX BRAP CBL CBLL1 CNOT4 CPSF1 DDB1 DTX3 FBXL12 FBXO2 FBXO21 FBXO22 FBXO30 FBXO7 FBXW11 GAN HECTD1 HECTD3 HECW1 HERC2 HERC4 HUWE1 ITCH IVNS1ABP KBTBD11 KCMF1 KCTD12 KCTD15 KCTD7 KEAP1 KLHL22 KLHL26 KLHL4 KLHL7 LGALS3BP LRSAM1 MID1 MKRN2 MYCBP2 NEDD4 NEDD4L NOSIP OSTM1 PJA2 PML PPIL2 PRPF19 RABGEF1 RBBP6 RBX1 RCHY1 RING1 RNF138 RNF181 RNF2 RNF20 RNF213 RNF214 RNF25 RNF31 RNF40 RNF7 SF3B3 SKP2 STUB1 TRAF2 TRAF6 TRIM2 TRIM24 TRIM25 TRIM26 TRIM28 TRIM3 TRIM32 TRIM33 TRIM36 TRIM46 TRIM56 TRIM65 TRIP12 UBE3A UBE4A UBE4B UBR1 UBR2 UBR4 UBR5 UBR7 UHRF1 UNK VPS11 VPS18 VPS41 VPS8 ZNF598

Column: 41598_2018_22384_MOESM2_ESM.xlsx-E3s_decreased_in_neurons-Gene_names
Caption: we analysed available proteomics data comparing hESCs with their differentiated neuronal counterparts9 (Supplementary Data **1**)  Dataset 1
Genes (35): ARIH2 BRAP FBXO22 HECTD1 HERC2 HUWE1 IVNS1ABP KCMF1 KCTD15 KEAP1 KLHL4 KLHL7 NOSIP PPIL2 RBBP6 RBX1 RNF138 RNF181 RNF2 RNF20 RNF40 SKP2 TRAF2 TRIM24 TRIM28 TRIM33 TRIM56 TRIM65 TRIP12 UBE3A UBE4B UBR5 UBR7 UHRF1 ZNF598

Column: 41598_2018_22384_MOESM2_ESM.xlsx-E3s_increased_in_neurons-Gene_names
Caption: we analysed available proteomics data comparing hESCs with their differentiated neuronal counterparts9 (Supplementary Data **1**)  Dataset 1
Genes (44): ANKFY1 ARIH1 DTX3 FBXL12 FBXO2 FBXO21 FBXW11 HECTD3 HECW1 ITCH KBTBD11 KCTD12 KLHL22 KLHL26 LGALS3BP MID1 MKRN2 MYCBP2 NEDD4 NEDD4L OSTM1 PJA2 PML RABGEF1 RCHY1 RING1 RNF214 RNF25 STUB1 TRAF6 TRIM2 TRIM25 TRIM3 TRIM32 TRIM36 TRIM46 UBE4A UBR1 UBR2 UNK VPS11 VPS18 VPS41 VPS8

Column: 41598_2018_22384_MOESM2_ESM.xlsx-List_of_identified_DUBs-Gene_names
Caption: we analysed available proteomics data comparing hESCs with their differentiated neuronal counterparts9 (Supplementary Data **1**)  Dataset 1
Genes (31): ATXN3 COPS5 COPS6 OTUB1 OTUD4 OTUD6B PRPF8 PSMD14 PSMD7 STAMBP UCHL1 UCHL3 UCHL5 USP10 USP11 USP13 USP14 USP15 USP19 USP24 USP25 USP28 USP39 USP4 USP47 USP48 USP5 USP7 USP8 USP9X VCPIP1

Column: 41598_2018_22384_MOESM2_ESM.xlsx-DUBs_decreased_in_neurons-Gene_names
Caption: we analysed available proteomics data comparing hESCs with their differentiated neuronal counterparts9 (Supplementary Data **1**)  Dataset 1
Genes (15): ATXN3 OTUD4 PRPF8 PSMD14 PSMD7 UCHL3 USP10 USP13 USP14 USP15 USP25 USP28 USP39 USP48 USP7

Column: 41598_2018_22384_MOESM2_ESM.xlsx-DUBs_increased_in_neurons-Gene_names
Caption: we analysed available proteomics data comparing hESCs with their differentiated neuronal counterparts9 (Supplementary Data **1**)  Dataset 1
Genes (10): COPS5 COPS6 OTUB1 STAMBP UCHL1 USP11 USP47 USP5 USP8 VCPIP1

Column: 41598_2018_22384_MOESM5_ESM.xlsx-Significant_HERC2_interactome-Unnamed_26
Caption: is located in a chromosomal region associated with neurodevelopmental disorders, including Prader-Willi and Angelman syndromes5**4**  Dataset 4
Genes (107): ABCF1 AEBP1 AKAP17A AP3D1 AP3S2 AQR ARGLU1 BUB3 CAD CCNK CCNL1 CDK12 CFAP20 CHERP CLK2 CLTA CLTC DDX1 DDX39B DDX41 DDX46 DHX15 DKC1 DPY30 EHD4 EIF4A3 EIF5B ENY2 ERLIN2 GAR1 GLYR1 HERC2 HIGD1A HNRNPH1 HSD17B12 IPO11 KIF15 KLHDC4 LMNB1 LUC7L LUC7L2 LUC7L3 MAGOHB MED1 MED10 MED14 MED17 MED19 MED30 MED4 NAT10 NEURL4 NKAP NOP10 NUCLEOLIN PABPC1 PABPC4 PAXBP1 PCBP1 PLEC PMEL POLR1F PPIG PRPF38B PRPF40A PTDSS1 PUF60 RBM25 RBM39 RNPS1 RPL22 RPL30 RPL35 RPL35A RPL7A RPS19 RPS9 SEC23IP SFSWAP SLC16A1 SNRNP27 SPOUT1 SREK1 SRGAP2 SRPK1 SRRM1 SRSF11 SRSF4 SSB SURF4 TAF2 TAF8 TEX10 TFIP11 THOC5 THOC6 TMA16 TMEM33 TOP1 U2AF1 U2AF2 U2SURP UBR4 UPF1 XPO1 ZCCHC17 ZNF622
